Paper: PMC9545637
Source: Rummagene, which extracts columns of genes from supplementary tables. Genes are given as human symbols even where the study used another organism, and not in the table's order.

Column: AJMG-188-2560-s003.xlsx-S1_panel-Unnamed_2
Caption: 4, and 52 genes (version 5) associated with HCTD, including COL1A1 and COL1A2 (Table **S1**)  Supplementary Table S1 Gene lists of Ion AmpliSeq Custom panels  Click here for additional data file
Genes (7): ATP7A, FBN1, FBN2, FLNA, SKI, SLC2A10, TGFB1

Column: AJMG-188-2560-s003.xlsx-S1_panel-Unnamed_3
Caption: 4, and 52 genes (version 5) associated with HCTD, including COL1A1 and COL1A2 (Table **S1**)  Supplementary Table S1 Gene lists of Ion AmpliSeq Custom panels  Click here for additional data file
Genes (11): ADAMTSL4, ATP7A, FBN1, FBN2, FLNA, MAT2A, MFAP5, PRKG1, SKI, SLC2A10, TGFB1

Column: AJMG-188-2560-s003.xlsx-S1_panel-Unnamed_4
Caption: 4, and 52 genes (version 5) associated with HCTD, including COL1A1 and COL1A2 (Table **S1**)  Supplementary Table S1 Gene lists of Ion AmpliSeq Custom panels  Click here for additional data file
Genes (10): ADAMTSL4, ATP7A, FBN1, FBN2, FLNA, MFAP5, PRKG1, SKI, SLC2A10, TGFB1
